Paper: PMC4892892
Source: Rummagene, which extracts columns of genes from supplementary tables. Genes are given as human symbols even where the study used another organism, and not in the table's order.

Column: NIHMS550167-supplement-1.docx-0-Gene
Caption: in cells in the S phase as compared to (-)-JQ1-treated cells (Figure 2a and **Supplementary Table 3**)
Genes (7): GAPDH HDAC7 INHBE MYB MYC PMM2 SLC19A1
